Paper: PMC12318046
Gene lists read by software from the paper's tables and supplementary files (Rummagene). Names were converted to human gene symbols, whatever the organism studied; row order is not kept.

Column: 41746_2025_1815_MOESM2_ESM.csv--gene_name
Genes (134): AAGAB ACSL6 ADCY5 AIDA ANK1 AP5B1 APOC1 ARAP1 ATG16L2 BCAM BLTP1 BOK BROX BTAF1 BTN3A2 C12orf43 C15orf61 CAMK1D CAMK4 CASC3 CCL20 CCND2 CDKN2B CHRNA5 CLASRP DHDDS DIS3L DMPK EML2 EVI5L FCER1G FOSB GAL3ST2 GATA3 GIPR GRB14 GSDMA GSDMB H2BC5 HFE HHEX HMGA2 IL13 IL18R1 IL18RAP IL1R1 IL1R2 IL33R IL36R IQCH JAZF1 KANK2 KCNJ11 KIF3A KRT222 LINGO4 MAP2K5 MAP4K4 MARCHF5 MBD6 MED24 MKRN2 MSL1 MYO1A NCR3LG1 NDUFA9 NECTIN2 NHLRC2 NRROS NUCB2 NUDT5 ORMDL3 OVOL1 P2RX4 P4HA2 PABPC4 PCGF2 PDE2A PDLIM4 PGAP3 PHACTR1 PIK3C2A PNLDC1 PPM1N PSMA4 PSMD3 PSRC1 RAD50 RAPGEF6 RAPGEFL1 RELL2 RERE RFX8 RPS13 SCN2A SDR9C7 SEC61A2 SERPINB3 SKOR1 SLC17A1 SLC22A1 SLC22A3 SLC22A4 SLC22A5 SLC38A11 SLC67A2 SLC9A2 SLC9A4 SMAD3 SNRPD2 SPC24 STAT6 STMN2 SYMPK TMEM205 TMEM232 TMEM40 TMPRSS3 TP53INP1 TRIM38 TSC22D2 TSLP UBE2E2 UHRF2 WDR36 WFS1 WIPF2 WTAP ZC3H7B ZNF180 ZNF223 ZNF235 ZPBP2 ZSCAN2
